Paper: PMC5680758
Source: Rummagene, which extracts columns of genes from supplementary tables. Genes are given as human symbols even where the study used another organism, and not in the table's order.

Column: 12864_2017_4265_MOESM2_ESM.docx-0-Symbol
Caption: and 17 had decreased expression in the RO relative to C comparison (Additional file **2**)  Description: Differentially expressed annotated genes between restricted ovulatory (RO) and control (C) groups. (DOCX 17 kb)
Genes (22): CA5A CCDC137 COL15A1 DSP FMOD FOLR1 GRID2IP HBD HLA-B HLA-E HSPA6 IL34 KLF15 LDB3 PKD1 PRDM7 SCIN SVEP1 THBS4 TMPRSS9 TSHR ZNF3

Column: 12864_2017_4265_MOESM1_ESM.docx-0-Symbol
Caption: RO v C. SDE genes were called at a false discover rate (FDR) of 0.**1**  Description: Differentially expressed annotated genes between restricted anovulatory (RA) and control (C) groups. (DOCX 27 kb)
Genes (126): ADAM28 ADARB2 ADCY1 ADGRD1 ADGRL4 AK8 ANGPT2 APOA4 ARFGEF3 ATF3 ATP8B4 BSN BTC C2 C4A CARNS1 CDH23 CFI CHRNA2 CLC CLEC1A CLMN COL15A1 COL22A1 CXCL1 CXCL10 CXCL2 CXCL3 CXCL8 DAGLA DAO DES DLGAP3 DTX3L DYSF EMILIN3 ENTR1 F10 FADS6 FAM234A FAT3 FOLR1 FOSB GBP2 GDF10 GDPD5 GJC2 GPR17 GRID2IP GRIK3 GRIN2A GRIN2C HAPLN4 HDC HERC6 HIP1R HSPA6 IFI44L IFIH1 IFIT1 IFIT2 IFIT3 IL1A ITPR1 KCNC3 KCNF1 KCNH6 KDM4B LGALS13 LIPE LIX1 LLGL1 LMOD2 LTBP1 MFAP3L MGAT5B MSLN MX1 MX2 MYH11 MYO15A MYO1D MYRF NDST1 OAS1 OAS2 ORM1 PARP14 PHLDB1 PODN PRSS2 PTCHD3 PYGM RHOBTB1 RIT1 RNASE4 RNF213 RSAD2 RTP4 SAMD9 SCN4B SCN7A SCNN1B SEMA7A SLC45A3 SLC6A3 SLFN11 SNX29 SPATA2 SPESP1 ST3GAL6 ST8SIA5 SVEP1 SYNJ2 TH TMEM176B TMEM215 TMPRSS9 TUBA8 UBA7 UNC5B USP18 USP31 VWA3A XAF1 ZBP1

Column: 12864_2017_4265_MOESM3_ESM.docx-0-Symbol
Caption: The comparison with the greatest number of SDE genes was RA v RO where **3**  Description: Differentially expressed annotated genes between restricted anovulatory (RO) and restricted ovulatory (RO) groups. (DOCX 104 kb)
Genes (983): A2M AARS2 ABCB9 ABHD17A ABHD8 ABLIM3 ABTB1 ABTB2 ABTB3 ACAA1 ACADS ACAP3 ACKR3 ACSL5 ACTG2 ADAM11 ADAM15 ADAM28 ADAMTS4 ADAMTSL2 ADAP1 ADARB1 ADARB2 ADCY1 ADCYAP1 ADGRA1 ADGRD1 ADGRF5 ADGRG6 ADGRL2 ADGRL3 ADGRL4 ADORA3 AGAP3 AGAP4 AGO2 AGRP AGTPBP1 AGTR1 AHDC1 AJM1 AK7 AK9 AKAP1 ALDH1A1 ALDH1L1 ALDH4A1 ALKBH4 ALLC ALPK3 AMDHD2 AMIGO2 AMOTL1 ANGPT1 ANGPTL2 ANKEF1 ANKRD34A ANKRD34C ANKRD50 ANKRD53 ANKRD55 ANKRD6 ANKRD9 ANKS1A ANKS3 ANO6 ANO8 ANTKMT ANTXR2 ANXA3 ANXA4 ANXA7 ANXA8 ANXA9 APBB1 APOA4 AQP1 ARFGEF3 ARHGAP23 ARHGAP33 ARHGAP39 ARHGAP44 ARHGEF1 ARHGEF10 ARHGEF16 ARMC3 ARMC6 ARRDC2 ARVCF ASB2 ASB6 ASPNAT ASPSCR1 ATF3 ATG2A ATG4B ATP13A2 ATP2B2 ATP2B4 ATP5F1D ATP8B4 ATXN1 AUTS2 AXIN1 B3GAT1 B3GAT3 BAHCC1 BCAR1 BCL2L1 BCO2 BDH2 BICRA BIN1 BOK BOP1 BRSK1 BSN BST2 BTC BTG3 C1orf141 C1orf198 C2 C22orf39 C8orf34 C9orf43 CA11 CA7 CACFD1 CACNA2D1 CACNA2D2 CACNG5 CADPS2 CAMK2N2 CAMSAP1 CAPN10 CAPN15 CAPN3 CARNS1 CASKIN1 CASKIN2 CASP4 CASP5 CASQ2 CASTOR2 CCDC137 CCDC180 CCDC40 CCDC61 CCDC85B CCDC92 CCL2 CCM2 CCNA1 CCR5 CD14 CD226 CD48 CD53 CDC42EP1 CDC42EP2 CDH13 CDH9 CDK18 CDK5R1 CDK5R2 CDR2L CERCAM CFAP251 CFAP45 CFAP52 CFAP65 CFAP69 CFAP73 CHCHD6 CHODL CHPF CHRNA2 CHRNA4 CHST2 CIBAR2 CIC CILP2 CIT CITED2 CITED4 CKAP2L CLASRP CLDN5 CLEC12A CLEC1A CLEC4F CLEC7A CLIC3 CLIP2 CLMN CLN8 CMYA5 CNOT12 CNTN2 COCH COL15A1 COL2A1 COL5A2 COL6A2 COL9A2 COLGALT2 COMMD5 COMTD1 CORO7 CPAMD8 CPNE7 CPNE9 CRISPLD2 CRTC1 CRY2 CRYM CSNK1G2 CTBP1 CUEDC1 CUX2 CX3CR1 CXCL9 CXCR4 CYP24A1 CYP27A1 CYP2B6 CYTIP DAB2IP DACT3 DAGLA DDX54 DGAT2 DGCR2 DGKQ DHRS4 DIPK1B DIRAS2 DISP2 DLGAP3 DLL1 DMGDH DMWD DNAH7 DNAH9 DOT1L DR1 DRAM1 DRC1 DSCAML1 DTX3L DUSP2 DUSP4 DUSP7 DVL1 DYSF DZIP3 E4F1 ECM2 EEF2K EEFSEC EFEMP1 EFNA5 EFS EGFL7 ELAPOR1 EMCN EMILIN1 EMILIN3 EML2 EML3 ENGASE ENHO ENO4 ENPEP ENPP6 EOGT EPHB6 EPN1 EPN2 ERAP2 ERC2 ESPNL EVI2B EVI5L EYA4 F10 F5 FA2H FADD FADS6 FAM110B FAM117B FAM131B FAM163A FAM181B FAM193A FAM20A FAM20C FAM222A FAM227A FAM234A FAT3 FBRS FBRSL1 FBXL16 FBXO2 FBXO31 FBXO41 FBXW5 FCER2 FCHO1 FCRL1 FEM1A FERMT1 FEZF1 FGFRL1 FHOD1 FLACC1 FLT1 FLYWCH1 FMOD FNDC3A FNDC5 FOSB FOXK1 FSCN1 FURIN FYB1 FZD6 GADD45B GAK GAL3ST3 GALNT13 GALNT9 GAS2L1 GATA3 GATAD2A GBP1 GBP2 GDF1 GDF10 GDPD5 GFRA3 GHR GIPC1 GIT1 GJC2 GLB1L GLCE GLIPR2 GLYCTK GNB1L GNG4 GNG7 GPD1 GPR137 GPR153 GPR179 GPR83 GPRIN1 GRID2IP GRIK3 GRIN2A GRIN2B GRIN2C GRM4 GSN GSTO1 GUCY2C H4C16 HAPLN2 HAPLN4 HDAC11 HDAC5 HDC HDHD5 HERC6 HGFAC HID1 HIP1R HIPK4 HIRA HLA-B HLA-DQB1 HLA-E HR HRH1 HS6ST1 HSD17B14 HSPB2 HSPG2 HTT HYDIN ICAM1 IFI44L IFIH1 IFIT1 IFIT2 IFIT3 IFRD2 IGFBP5 IGFBPL1 IGSF21 IGSF8 IL1A IL1B IL34 IMPACT IMPDH1 INPP5A INPP5J INSYN1 INTS1 IQGAP1 IQSEC1 IRF2BP1 IRF6 IRGQ IRS2 IRX1 ISL1 ISOC2 ITPK1 JOSD2 JPH3 JUP KAZN KBTBD11 KCNA1 KCNA5 KCNC1 KCNC3 KCNF1 KCNH2 KCNJ11 KCNJ12 KCNJ9 KCNK12 KCNN1 KCNQ2 KCNQ3 KCNS2 KCNV1 KCTD12 KDM4B KDR KIAA2012 KIAA2013 KIF13B KL KLC2 KLF15 KLF9 KLHL1 KLHL8 KLK6 KMT2A KNDC1 KRT83 L3MBTL3 LAMA5 LAMC3 LCNL1 LCP2 LDB3 LENG8 LENG9 LETM1 LGALS13 LIFR LINGO1 LIPE LIX1 LLGL1 LMF1 LMNA LMOD2 LMTK1 LMTK2 LMTK3 LPIN3 LRATD1 LRCH4 LRFN3 LRFN4 LRIG3 LRRC23 LRRC24 LRRC47 LRRC4B LRRC61 LRRIQ1 LRRN3 LRTM2 LSP1 LTBP1 LZTR1 LZTS2 LZTS3 MAG MAP1S MAP3K19 MAP3K9 MAP7D1 MAPK8IP1 MAPK8IP3 MAST3 MBLAC2 MBOAT7 MC4R MCM6 MDFIC MEAK7 MECOM MED25 MED7 METRN MEX3B MFAP3L MFAP5 MFHAS1 MGAT3 MGAT5B MGLL MGRN1 MIB2 MICALL1 MIF MIGA2 MMP15 MMRN1 MON1A MPG MPO MRPL28 MRPL41 MRPL54 MRPS2 MRTFA MS4A14 MSLN MSR1 MTCL2 MTCL3 MTSS2 MUC15 MX1 MX2 MYADM MYB MYH11 MYH14 MYO15A MYRF MZF1 MZT2B NACC1 NACC2 NAT14 NAXD NCAPG NCDN NCKAP1L NDST1 NDUFS7 NECTIN2 NEFH NELFA NEU4 NEURL1B NEXN NFE2L3 NHERF2 NHSL3 NKG7 NKX2-2 NME3 NOL4 NOTCH2 NPC1L1 NPPC NPTXR NPVF NPY NR1H2 NR5A1 NRXN2 NT5M NTN4 NTSR1 NUP205 NUP210 NUPR1 NWD1 NYAP1 OAS1 OAS2 OCA2 OCLN ODAD4 OLIG1 OPLAH OR2W3 ORM1 OSBP2 OSBPL5 OTOF OTP OTUD7A P3H2 PACSIN1 PACSIN3 PADI2 PALLD PAQR9 PARP12 PARP9 PC PCBP4 PCDH18 PCSK6 PDE8B PDXP PDZD7 PDZRN4 PEDS1 PELP1 PER1 PEX6 PGBD5 PHLDB1 PHOSPHO1 PIGQ PIK3CD PIN1 PINK1 PIP5K1C PITPNM1 PKD1 PKIA PKMYT1 PLAC8 PLAT PLCH2 PLEC PLEKHA4 PLEKHA6 PLEKHG1 PLIN3 PLPP2 PLPP7 PLSCR4 PLXNA2 PLXNC1 PMFBP1 PNPLA6 PODN PODXL2 POLR3GL POLRMT POSTN PPIL4 PPP1R16A PPP1R17 PPP1R26 PPP1R37 PRAG1 PRAP1 PRDM7 PRKCG PRKCH PRMT6 PRR12 PRR5L PRR7 PRRT3 PRXL2B PSD2 PTF1A PTGR1 PTGS2 PTK2B PTPN23 PTPN3 PTPRB PTPRC PTPRCAP PTPRJ PTPRN2 PTPRR PTPRS PVALB PYCR3 PYGM QPCT RAB11FIP3 RAB3IL1 RABEP2 RABL6 RAI1 RAPGEF3 RARRES1 RASD1 RASD2 RASL10B RBM43 RELL2 RELN RELT REPIN1 RERE REXO1 RFFL RGMA RGR RGS16 RGS22 RGS8 RHOT2 RIGI RIMKLA RNASE4 RND3 RNF213 ROM1 ROPN1 RORA RPS6KB2 RSAD2 RSPH14 RSPH4A RTKN RTN4RL1 RTP4 RXRG S1PR5 SAMD9 SARDH SART1 SAXO4 SCAF1 SCAND1 SCARA5 SCIN SCLY SCN1B SCN3A SCN4B SCN5A SCRIB SDC3 SDF2L1 SELENOM SELL SEMA3E SEMA4C SEMA4D SEMA4F SEMA6B SEMA7A SFT2D3 SGPL1 SH2B1 SH3BP4 SH3D19 SH3GLB2 SH3PXD2A SHC2 SHF SHOX2 SIMC1 SIPA1 SIPA1L1 SKI SLC11A2 SLC16A6 SLC1A2 SLC24A2 SLC25A29 SLC27A1 SLC27A2 SLC2A5 SLC2A6 SLC35B2 SLC35D3 SLC35E4 SLC35F4 SLC37A2 SLC38A10 SLC39A13 SLC41A3 SLC45A3 SLC45A4 SLC4A2 SLC52A1 SLC6A15 SLC6A3 SLC6A9 SLCO2B1 SLFN11 SLIT1 SLIT2 SMIM5 SMPD1 SNCB SNPH SNRNP70 SNX29 SORBS3 SORCS2 SOST SOX10 SOX13 SOX8 SP100 SPACA9 SPAG6 SPATA13 SPATA18 SPATA2 SPECC1 SPEF2 SPHK2 SPIRE2 SPNS1 SPSB3 SPSB4 SPTBN4 SRCIN1 SREBF1 SSH3 ST3GAL6 ST8SIA5 STEAP4 STING1 STK32C STUM SULF1 SUN2 SURF6 SYNGR2 SYNJ2 SYT3 SYT4 SYT6 TAB1 TACC1 TAFA5 TANGO2 TAP1 TBC1D10B TBL3 TCF7L2 TEKT1 TEKTIP1 TELO2 TENT5A TEX26 TFEB TFPT TGIF1 TGM2 THAP3 THBS1 THEM6 TIMD4 TK1 TLL1 TLL2 TLN2 TLR2 TLR3 TLR4 TMC6 TMCC2 TMEM106A TMEM125 TMEM127 TMEM129 TMEM132A TMEM141 TMEM151A TMEM160 TMEM17 TMEM175 TMEM176B TMEM184B TMEM215 TNK2 TNRC18 TNS2 TOR1AIP1 TP53INP2 TPGS1 TPRA1 TPSD1 TRANK1 TRAPPC12 TRARG1 TRIM3 TRIM38 TRIM6-TRIM34 TRPC4 TRPM1 TSHR TSPAN15 TTYH3 TUBA8 TYRO3 UBA7 UBAC1 UBALD2 UBE2M UBE2O UBTD1 UHRF1 ULK1 UNC13D UNC45A UNC45B UNC5B USF2 USP18 USP31 UVSSA VAMP1 VGF VGLL4 VPS26B VWA1 VWA3A VWC2 WASHC1 WIZ XAF1 XRCC3 XYLT2 YBX3 YDJC YJEFN3 ZBP1 ZBTB16 ZBTB17 ZBTB4 ZBTB47 ZBTB7A ZBTB7B ZC3HAV1 ZDHHC22 ZDHHC5 ZDHHC8 ZFAND2A ZFHX2 ZFP36L2 ZFPM1 ZFPM2 ZFYVE28 ZGPAT ZIC1 ZMIZ2 ZNF184 ZNF205 ZNF3 ZNF316 ZNF335 ZNF385A ZNF408 ZNF414 ZNF423 ZNF428 ZNF532 ZNF536 ZNF575 ZNF598 ZNF628 ZNF703 ZNF74 ZNF771 ZNF775 ZNF784 ZNF787 ZYX
